Gene lists read by software from the paper's tables and supplementary files (Rummagene). Names were converted to human gene symbols, whatever the organism studied; row order is not kept.

Genes (24): SMAD1, LIMK2, NBL1, AQP1, MMP9, CNTF, NTHL1, ID3, USF1, KCNK3, IL1B, TIMP1, GNAI2, STAT3, CFB, SDC1, SDC4, TGFB1, JUNB, GNAZ, FCGR2B, PLCD1, DCLK1, TXNRD1
Column: v1.xml-Table_2-GeneSymbol

Paper: PMC3816791
